Gene lists read by software from the paper's tables and supplementary files (Rummagene). Names were converted to human gene symbols, whatever the organism studied; row order is not kept.

Genes (36): ATP1A3, CACNA1A, CSTB, DEPDC5, DNM1, DYNC1H1, FRRS1L, GABRA3, GABRB3, GNB1, GRIN1, GRIN2A, GRIN2B, IQSEC2, KCNA2, KCNB1, KCNQ2, KCNT1, KIF1A, MECP2, NEXMIF, PCDH19, PRRT2, PURA, SCN1A, SCN2A, SCN8A, SLC2A1, SLC6A1, SLC6A5, SMC1A, STXBP1, SYNGAP1, SZT2, TBC1D24, WDR45
Column: 41436_2020_923_MOESM5_ESM.xls-Table_S5a-Unnamed_4; 41436_2020_923_MOESM5_ESM.xls-Table_S5b-Unnamed_4; 41436_2020_923_MOESM3_ESM.xls-Table_S3b-Unnamed_0
Caption: severity, or specific quality of phenotypic features, 859 nominally significant associations were identified (Table **S5**)  Supplementary Table 5

Genes (94): ADAT3, ANKRD17, ARFGEF1, ATP1A2, ATP1A3, ATRX, C12orf57, CACNA1A, CACNA1C, CACNA1E, CACNA1G, CDKL5, CHD2, CLCN4, CLTC, CPLX1, CSTB, DEPDC5, DNM1, DYNC1H1, FOXG1, FRRS1L, GABRA3, GABRB3, GABRG2, GLB1, GNB1, GRIA3, GRIN1, GRIN2A, GRIN2B, GRIN2D, HIVEP2, HNRNPU, IQSEC2, KCNA2, KCNB1, KCNC1, KCNQ2, KCNT1, KIF1A, MACF1, MBD5, MBOAT7, MECP2, MTOR, NEXMIF, NF1, PACS1, PCDH19, PIGG, PIGN, PMM2, PPP2R5D, PPP3CA, PRRT2, PRUNE1, PURA, RARS2, RBFOX1, RHOBTB2, RORA, RORB, SCN1A, SCN2A, SCN3A, SCN8A, SLC13A5, SLC2A1, SLC6A1, SLC6A5, SMC1A, SNAP25, SPTAN1, SPTBN1, STX1B, STXBP1, SYNGAP1, SYNJ1, SZT2, TBC1D24, TBCK, TREX1, TRIT1, TUBA1A, TUBB2A, UBE2A, UBE3A, VPS8, WARS1, WDR45, WDR91, WWOX, XPO7
Column: 41436_2020_923_MOESM3_ESM.xls-Table_S3a-Unnamed_1
Caption: identified, including 36 causative genes identified in two or more individuals (Fig. 2a, Table **S3**)  Supplementary Table 3

Paper: PMC7708303
